Paper: PMC9401560
Gene lists read by software from the paper's tables and supplementary files (Rummagene). Names were converted to human gene symbols, whatever the organism studied; row order is not kept.

Column: ccr-21-0110_supplementary_data_suppts1.xlsx-TableS3_-_CAPP-Seq_selector-Gene_canonical
Caption: Click here for additional data file
Genes (380): ABRA ACAD10 ACSS3 ADAM29 ADAMTS18 ADAMTSL3 ADCY1 ADCY4 ADGRV1 ADRA2C AGTR1 AJUBA AKT1 ALOX5 AP3D1 AQP6 AQP7 ARHGAP26 ARHGAP39 ARID3B ASB16 ASB4 ASTN2 AVPR1A B2M BAZ2B BMPER BRAF BRINP3 BSX C22orf42 C6 C6orf118 CACNG4 CACNG8 CASP8 CCDC181 CCND1 CD163 CD1D CD1E CDH11 CDH19 CDH7 CDH9 CDKN2A CEACAM6 CETN1 CILK1 CLIP1 CLSTN2 CNGA3 CNTN2 CNTNAP2 COL11A1 COL22A1 COL4A4 COL6A2 CORO1B CRB1 CREBBP CSMD1 CSMD3 CTCF CTNNA2 CTNNA3 CTNNAL1 CTNND2 CTTN CTTNBP2 CUL3 CYLD CYP2D7 DAB1 DACT1 DAPK3 DCAF4L1 DCAF4L2 DCLK1 DCX DDC DLG2 DMD DNAH11 DNAH5 DNAJC14 DOCK4 DOK6 DPP6 DPPA2 DPPA4 DPYD DPYSL5 DRD5 DTX1 DUSP22 DYNC1H1 E2F1 EBF1 EGF EGFR ELMO1 ENPP4 EP300 EPB41L3 EPDR1 EPHA10 EPHA2 ERBB2 ESRRG EVA1A EYS FADD FAM135B FAM184A FAM47A FAT1 FBXL7 FBXW7 FCGR2A FCGR3A FCRL4 FEZF1 FGF23 FGFR1 FGFR3 FHIT FIGN FOSL2 FRMPD4 FSTL5 FUT9 FYB2 GABRB3 GABRG2 GAP43 GAS2L2 GBA3 GBP7 GFRA1 GPR39 GRIA1 GRID1 GRID2 GRIN3A GRM1 GRM3 GRM7 H1-2 H1-5 H2AC15 H2AC21 H2AC8 H3C10 H3C11 H3C2 H3C3 H3C6 H3C8 H4C2 H4C5 HAPLN3 HCN1 HCRTR2 HERPUD1 HLA-A HLA-B HLA-DQB2 HNRNPF HOXC9 HOXD13 HRAS HTR1A HTR1E HTR5A HUWE1 IGHMBP2 IGSF5 IKZF2 IL19 IRS4 ITCH ITM2A KALRN KCNB2 KCND2 KCNJ12 KCNK9 KCNN2 KCNT2 KCNV1 KCTD8 KEAP1 KIAA1755 KIR3DL2 KLHL1 KMT2B KRAS LHFPL3 LHFPL5 LINGO2 LPAR1 LRFN5 LRP10 LRP1B LRRC10 LRRIQ3 LRRIQ4 LUZP4 LY96 MAGEB1 MAPK1 MARCHF4 MB21D2 MBOAT7 MBTPS1 MC1R MC2R MC5R MCHR2 MDGA2 MDM2 MECOM MED12L MEFV MKRN3 MMP12 MNDA MTCL3 MTMR11 MYC MYH4 MYH7 MYH8 MYH9 NALF1 NAP1L3 NAV3 NBAS NCK2 NDST4 NEIL1 NELL1 NFATC2 NFE2L2 NFIB NID2 NLRP12 NOTCH1 NPAP1 NPFFR2 NPHP3 NPTX2 NR2F2 NRAS NRG3 NRXN1 NRXN3 NSD1 NTM NXF3 NXPH1 OCA2 OPCML PALM2AKAP2 PAX5 PC PCDH15 PCDH9 PCDHA1 PCDHA12 PCLO PDE3A PDZRN4 PFKM PIK3CA PIK3CG PLCH1 PLCL1 PLEC PLPPR4 PLSCR4 PLXNA1 PMFBP1 PMVK POLDIP2 POLR1E POLR2B POM121L12 POPDC3 PRDM9 PRKD1 PSD2 PTEN PTPRC RASGRF1 REG1A RFPL4B RHOA RHOBTB1 RP1 RSPH4A RUNX1T1 SCAND3 SCN3A SELP SFMBT2 SFRP1 SFRP4 SI SIM1 SLC12A1 SLC17A7 SLC18A3 SLC39A12 SLC41A1 SLC8A3 SLCO6A1 SLIT2 SLITRK4 SLITRK5 SNU13 SOX2 SOX5 SPANXN2 SPRED2 SPTAN1 SSTR3 SV2B SYK SYN2 SYNE1 SYNE3 SYNJ2 TBC1D10A TBCD TBX22 TCF21 TCFL5 TENM1 TERT TG TGFBR2 THSD7A THSD7B TMCC1 TMEM132D TMEM184A TMEM200A TNIK TP53 TP63 TPCN1 TPO TRIM58 TSPYL5 UBE3B UBQLN3 UPRT USH2A USP29 USP9X VEPH1 WARS2 WHR1 XKR4 YAP1 ZBTB22 ZBTB40 ZFC3H1 ZIC1 ZIC4 ZMIZ1 ZNF174 ZNF449 ZNF521 ZNF568 ZNF616 ZNF737 ZNRF4

Column: ccr-21-0110_supplementary_data_suppts1.xlsx-TableS4_-_CAPP-Seq_SNV_calls-gene
Caption: Click here for additional data file
Genes (352): ABRA ACAD10 ACSS3 ADAM29 ADAMTS18 ADAMTSL3 ADCY4 ADGRV1 ADRA2C AGTR1 AJUBA AKT1 AP3D1 AQP6 AQP7 ARHGAP26 ARHGAP39 ASB16 ASB4 ASTN2 AVPR1A B2M BAZ2B BMPER BRINP1 BRINP3 BSX C22orf42 C6 C6orf118 CACNG4 CASP8 CCDC181 CCND1 CD163 CD1E CDH11 CDH19 CDH7 CDH9 CDKN2A CETN1 CILK1 CLIP1 CNGA3 CNTNAP2 COL11A1 COL22A1 COL4A4 COL6A2 CORO1B CRB1 CREBBP CSMD1 CSMD3 CTCF CTNNAL1 CTNND2 CTTN CTTNBP2 CUL3 CYLD DAB1 DACT1 DAPK3 DCAF4L1 DCAF4L2 DCLK1 DCX DDC DLG2 DMD DNAH11 DNAH5 DNAJC14 DOCK4 DOK6 DPP6 DPPA2 DPPA4 DPYD DRD5 DTX1 DUSP22 DYNC1H1 E2F1 EGF EGFR ENPP4 EP300 EPB41L3 EPDR1 EPHA10 EPHA2 ERBB2 ESRRG EVA1A EYS FADD FAM135B FAM184A FAM47A FAT1 FBXL7 FBXW7 FCGR2A FCGR3A FCRL4 FEZF1 FGF23 FGFR1 FGFR3 FHIT FIGN FOSL2 FRMPD4 FSTL5 FUT9 FYB2 GABRB3 GABRG2 GAP43 GAS2L2 GBA3 GBP7 GFRA1 GPR39 GRIA1 GRID1 GRID2 GRIN3A GRM1 GRM3 GRM7 H1-2 H1-5 H2AC21 H2AC8 H3C11 H3C2 H3C3 H3C6 H3C8 H4C2 H4C5 HAPLN3 HCN1 HCRTR2 HERPUD1 HLA-A HLA-B HLA-DQB2 HNRNPF HOXC9 HOXD13 HRAS HTR1A HTR1E HTR5A IGSF5 IKZF2 IL19 IRS4 ITM2A KALRN KCNB2 KCND2 KCNJ12 KCNK9 KCNN2 KCNT2 KCNV1 KCTD8 KEAP1 KIAA1755 KLHL1 KMT2B KRAS LHFPL3 LHFPL5 LINGO2 LPAR1 LRFN5 LRP10 LRP1B LRRC10 LRRIQ3 LRRIQ4 LRRTM1 LRRTM3 LY96 MAGEB1 MAPK1 MB21D2 MBOAT7 MBTPS1 MC2R MC5R MCHR2 MDGA2 MDM2 MECOM MED12L MEFV MKRN3 MMP12 MNDA MTCL3 MTMR11 MYC MYH7 MYH8 MYH9 NALF1 NAP1L3 NAV3 NBAS NCK2 NDST4 NEIL1 NELL1 NFATC2 NFE2L2 NFIB NID2 NLRP12 NOTCH1 NPAP1 NPFFR2 NPHP3 NPTX2 NR2F2 NRAS NRG3 NRXN1 NRXN3 NSD1 NTM NXF3 NXPH1 PALM2AKAP2 PAX5 PC PCDH15 PCDH9 PCDHA1 PCDHA10 PCDHA13 PCDHA5 PCLO PDE3A PDZRN4 PFKM PIK3CA PIK3CG PLCH1 PLCL1 PLEC PLPPR4 PLSCR4 PLXNA1 PMFBP1 PMVK POLDIP2 POLR1E POLR2B POM121L12 POPDC3 PRKD1 PTEN PTPRC REG1A RFPL4B RHOA RHOBTB1 RP1 RSPH4A SCAND3 SCN3A SELP SFMBT2 SFRP1 SFRP4 SI SIM1 SLC12A1 SLC17A7 SLC18A3 SLC39A12 SLC41A1 SLC8A3 SLCO6A1 SLIT2 SLITRK4 SLITRK5 SNU13 SOX2 SPANXN2 SPRED2 SPTAN1 SSTR3 SV2B SYN2 SYNE1 SYNE3 SYNJ2 TBC1D10A TBX22 TCF21 TCFL5 TENM1 TG TGFBR2 THSD7A THSD7B TMCC1 TMEM132D TMEM184A TMEM200A TNIK TP53 TP63 TPCN1 TPO TRIM58 TSPYL5 TUBB3 UBE3B UBQLN3 UPRT USH2A USP29 USP9X VEPH1 WARS2 WHR1 XKR4 YAP1 ZBTB22 ZBTB40 ZFC3H1 ZIC1 ZIC4 ZMIZ1 ZNF174 ZNF449 ZNF521 ZNF568 ZNF616 ZNF737 ZNF750 ZNRF4

Column: ccr-21-0110_supplementary_data_suppts1.xlsx-TableS7_-_CAPP-Seq_fragment_len-gene
Caption: Click here for additional data file
Genes (39): AP3D1 BRINP1 CASP8 CDH19 DCAF4L2 FAM135B FAT1 FBXL7 FEZF1 FHIT GRID2 GRIN3A GRM1 HTR1A KCNB2 LINGO2 MAGEB1 MDM2 MNDA MYC NAV3 NCK2 NFE2L2 NOTCH1 NPAP1 NSD1 PCDHA1 PCLO PIK3CA PLPPR4 POLR1E SFRP4 SIM1 SLCO6A1 THSD7A TP53 TP63 USP29 ZNF521
